Gene lists read by software from the paper's tables and supplementary files (Rummagene). Names were converted to human gene symbols, whatever the organism studied; row order is not kept.

Genes (5): AP1S2, ARX, CDKL5, DMD, IL1RAPL1
Column: medi-104-e41452.nxml-Table_2-Gene

Paper: PMC11813060
